Paper: PMC4946998
Gene lists read by software from the paper's tables and supplementary files (Rummagene). Names were converted to human gene symbols, whatever the organism studied; row order is not kept.

Column: v1.xml-TABLE_1-Symbol
Genes (7): B2M, CXCL1, IL6, MMP13, MMP3, MMP8, MMP9
